Source: Rummagene, which extracts columns of genes from supplementary tables. Genes are given as human symbols even where the study used another organism, and not in the table's order.

Genes (18): AMMECR1L, ATG7, BCHE, CDH10, COP1, DCTD, FOXP2, GABRA5, HTATSF1, KLHL1, LCORL, OTX2, PCDH7, QTRT2, SI, SPAG17, TCF3, UCHL3
Column: 12864_2015_2122_MOESM7_ESM.xlsx-Sheet1-GEN

Genes (248): ABRA, ACSL1, ACSL6, ACVR1C, ACYP2, ADAMTS20, ADCY1, ADCY8, ADCYAP1, ADGRL2, AGA, AMMECR1L, AMPH, AMY2B, ANGPT1, ANKRD55, ARHGAP15, ARL4A, ARL4C, ARL6, ASPH, ATG7, ATP8A1, ATXN7L3B, BCHE, BET1, BIRC3, BOD1L1, BRINP3, C1QTNF7, CACNA2D1, CADM1, CADPS2, CAMK2D, CAPN7, CCSER1, CDC73, CDH10, CDH12, CDH2, CDH6, CDH7, CDH9, CELF2, CELF4, CFTR, CHD2, CHIC2, CHL1, CHMP4C, CLN8, CLRN1, CNKSR3, CNNM1, CNTNAP3, COL13A1, COP1, COX7C, CPS1, CRISP1, CTNNA3, CTSD, CTXN3, CYB5R1, CYTIP, DCT, DCTD, DHX29, DIO2, DNAJC15, DOK1, DPH5, DPP6, DRD1, DTNA, DTWD2, ENDOD1, EPHB1, ERICH1, ETV1, ETV3, EXT1, FAF1, FAM181B, FAM204A, FARS2, FBXO8, FGF9, FGGY, FOXP2, FUBP3, GABRA5, GABRG2, GALNT17, GATB, GBA3, GBE1, GC, GDA, GJA1, GNPDA2, GPC5, GPR107, GRB10, GRIK1, GRIK2, GRIN3A, GRM8, GULP1, HDHD5, HERC4, HMGB4, HMGXB4, HNF4G, HS3ST5, HSPB1, HTATSF1, HTR1F, HTRA1, IL1R2, IZUMO3, KCMF1, KCND2, KCND3, KCNJ3, KIRREL3, KLF6, KLHL1, LACTB2, LCORL, LIN7C, LMO3, LONP2, LRFN5, LRP12, LRRC1, LRRN1, LTBP1, LUZP2, LY6H, MAP1B, MBNL1, MBP, MDK, MEIS1, MEOX2, MESD, METTL4, MGAT4C, MMS22L, MNAT1, MRPS31, MYOM2, NADSYN1, NDST4, NOL4, NPL, NR3C2, NRG3, NTAQ1, NXPH2, OPCML, OSTN, OTX2, OXR1, P2RY1, PCDH10, PCDH7, PDGFB, PDLIM1, PDPN, PIK3CG, PLPP4, PLXDC2, PLXNC1, PMP22, POLR3K, POU2F1, POU3F2, PPP1R14C, PRKAR2B, PRMT6, PROM1, PRR5L, PTGER3, PTGR3, PTGS2, PTK2, PUM1, PWWP2B, QKI, QRFPR, QTRT2, R3HDM2, RAB21, REG3A, RFC3, RGS2, RNF180, RPS29, RRP7A, RSAD2, RSPO2, RTKN2, SCN9A, SEC23IP, SEC62, SEMA3A, SEMA3C, SERINC1, SERPINI2, SH3BP4, SI, SLC9A9, SLIT2, SMAD4, SORBS2, SORCS3, SPAG17, SPAM1, SPTY2D1, SRGAP3, SRSF6, STAB2, STX19, TACR3, TAS2R1, TBXT, TCF20, TCF3, TCF4, TMEM196, TMEM225, TMPRSS15, TNFAIP8, TRNT1, TTF1, TTLL7, UBE2U, UCHL3, USH2A, VSTM2A, WWP1, XRCC2, ZNF423, ZNF462, ZNF703, ZWINT
Column: 12864_2015_2122_MOESM4_ESM.xlsx-Sheet1-Genes

Genes (1364): ABCB6, ABCB8, ABCF3, ABHD2, ABL2, ABO, ABRA, ABTB1, ABTB3, ACAD8, ACAD9, ACADSB, ACADVL, ACAN, ACAP3, ACBD5, ACER3, ACO1, ACSF3, ACSL1, ACSL5, ACSL6, ACTG1, ACTL6B, ACTR2, ACTR3, ACVR1C, ACVR2A, ACYP2, ADAMTS20, ADAP1, ADAT1, ADCK1, ADCY1, ADCY8, ADCYAP1, ADGRL2, ADGRL3, ADH4, ADH6, ADK, AGA, AGO2, AGPAT2, AGT, AGXT, AIF1L, AK8, AKR1C3, AKR1C4, ALCAM, ALDH18A1, ALDH1L1, ALG10, ALG8, ALKBH3, ALPI, ALYREF, AMMECR1L, AMN1, AMPH, AMY2B, AMZ2, ANAPC11, ANGPT1, ANGPTL1, ANKRD26, ANKRD55, ANKZF1, ANTXR2, ANXA11, AOC3, AOX1, AP2M1, APBB3, APOL3, ARF5, ARFGAP1, ARFGAP3, ARFRP1, ARHGAP15, ARHGDIA, ARHGDIG, ARHGEF10L, ARHGEF16, ARL10, ARL3, ARL4A, ARL4C, ARL6, ARSG, ART5, ARVCF, ASAP1, ASGR1, ASIC2, ASPH, ASS1, ASZ1, ATF2, ATF6, ATG2B, ATG7, ATG9A, ATOH1, ATP1A1, ATP1B1, ATP5F1D, ATP5IF1, ATP5MC3, ATP6V1E1, ATP8A1, ATP9B, ATPAF2, AUH, AURKAIP1, B2M, B3GALNT1, B3GAT1, B3GNT2, BABAM2, BAG5, BAK1, BANF1, BCAM, BCHE, BCKDHB, BDKRB1, BDKRB2, BET1, BGN, BIRC3, BMPR1A, BOD1L1, BOK, BRAT1, BRD3, BRINP3, BRWD1, BTRC, C1QTNF7, C8A, C8G, CA1, CA6, CACNA2D1, CADM1, CADPS2, CALCRL, CALY, CAMK2D, CAPN1, CAPN7, CAPZB, CARD11, CARD9, CARF, CARS1, CBLC, CC2D1A, CCAR1, CCDC116, CCDC137, CCDC183, CCDC32, CCDC77, CCDC9, CCHCR1, CCNH, CCR1, CCR9, CD164L2, CD34, CD5L, CD7, CDC50A, CDC73, CDH10, CDH12, CDH15, CDH18, CDH2, CDH6, CDH7, CDH9, CDK10, CDK5, CDKN1C, CDSN, CELF1, CENPQ, CENPW, CEP43, CERCAM, CES1, CFAP100, CFTR, CHAC1, CHAD, CHCHD10, CHCHD4, CHD1L, CHD2, CHEK2, CHIC2, CHL1, CHMP1A, CHMP2B, CHMP4C, CHMP7, CHN2, CHODL, CHRAC1, CHRM3, CHRND, CHRNG, CHST12, CHST14, CHST9, CIAO3, CIBAR1, CIPC, CIRBP, CISD1, CIST1, CITED2, CKB, CLDN5, CLDN7, CLIC3, CLN8, CLPTM1L, CLRN1, CLSTN3, CLTB, CNBP, CNKSR3, CNN1, CNN2, CNNM1, CNP, CNTN1, CNTN5, COBL, COCH, COG2, COG5, COL11A1, COL13A1, COL1A1, COL6A2, COMMD10, COMMD4, COMT, COP1, COPG1, COPG2, COQ5, CORO6, CORO7, COX19, COX7C, CPLX3, CPNE8, CPS1, CPSF1, CPTP, CRABP1, CREB1, CREB3, CRISP1, CRISP2, CRISP3, CRX, CRYZ, CSF1, CSK, CSMD3, CSRP2, CTNNA2, CTNNA3, CTSC, CTSD, CTU1, CTXN3, CXCR4, CYB561D2, CYB5R1, CYB5R3, CYC1, CYLD, CYP11B1, CYP4A11, CYP4A22, CYP4B1, CYTIP, DAP, DBH, DBNDD1, DBNL, DCT, DCTD, DDI1, DDIT3, DDT, DDX20, DDX21, DDX31, DECR1, DECR2, DEF8, DERL1, DERL3, DES, DGAT1, DGCR2, DGCR8, DHCR7, DHDDS, DHRS7B, DHX29, DIDO1, DIO2, DIS3L, DLL4, DNAI3, DNAJA1, DNAJA2, DNAJA3, DNAJB2, DNAJC15, DNAJC17, DNAL1, DNPEP, DOHH, DOK1, DPEP1, DPH5, DPP10, DPYSL4, DRC3, DRC4, DRD1, DRG2, DSC1, DTNA, DTWD2, DUSP1, DUSP18, DUSP26, DYNLL1, DYNLT2B, DYSF, ECHDC2, ECHS1, ECSIT, EDF1, EEF1A1, EEF1A2, EEF1AKMT1, EEFSEC, EFEMP1, EFNA2, EGFL7, EGFLAM, EHD2, EID2, EIF1, EIF2AK3, EIF3J, EIF4E2, ELP2, EME1, ENDOD1, ENTHD1, ENTR1, EPN1, EPN3, EPS15L1, ERCC1, ERCC2, ERGIC1, ERICH1, ERLIN2, ESS2, ETV1, ETV3, EXOC1, EXOC6, EXOSC4, EXT1, F11, F7, FABP2, FADD, FAF1, FAF2, FAM151B, FAM181B, FAM204A, FAM234A, FANCM, FARS2, FARSB, FASTK, FAU, FBXL15, FBXL16, FBXL3, FBXO16, FBXO8, FCRL1, FERMT3, FEZ1, FGFR3, FGGY, FGR, FHIT, FIZ1, FKBP2, FKBP3, FLOT1, FLT1, FNBP1, FOXP2, FRMD8, FRZB, FSCN2, FSHR, FSTL3, FTMT, FUBP3, FZR1, GABARAP, GABRA5, GABRA6, GABRG2, GADD45GIP1, GAL, GALNT13, GALNT17, GAST, GATA2, GATAD1, GATB, GBA3, GBE1, GBP4, GBP6, GC, GCHFR, GDA, GDPD1, GEMIN7, GFM2, GGT1, GGT5, GGT6, GHDC, GIMAP1, GIMAP4, GIMAP5, GIMAP7, GJA1, GJA3, GK2, GLE1, GLI1, GLO1, GLUD1, GLYAT, GLYATL3, GML, GNA12, GNB2, GNPDA2, GPAA1, GPC5, GPC6, GPI, GPR107, GRAMD1B, GRAMD1C, GRAMD4, GRAP, GRAP2, GRB10, GRB14, GRIFIN, GRIK1, GRIK2, GRIN3A, GRM7, GSR, GSTA2, GSTM1, GSTM3, GSTO1, GSTT1, GSTT4, GTF2I, GTF3C4, GTSE1, GUCY2C, GULP1, GYPC, GZMB, H1-4, H2AC25, H2BC21, HACD2, HACL2, HAGHL, HAPLN1, HAPLN3, HAVCR2, HCK, HCRTR1, HDAC11, HDHD5, HEPACAM2, HERC4, HGS, HIGD2A, HINT1, HLTF, HMG20B, HMGB4, HMGXB4, HMOX2, HNF4G, HNMT, HOXA10, HOXA9, HPD, HPS1, HPS3, HS3ST5, HSDL1, HSF1, HSPB1, HSPB9, HSPBP1, HTATSF1, HTR1F, HTR2A, HTRA1, IFI30, IFI6, IFNAR1, IFNAR2, IFNW1, IFT88, IGBP1, IGFBPL1, IGHMBP2, IGLL1, IGSF10, IL10RB, IL1R2, IL27RA, IL34, ILRUN, IMMP1L, IMMP2L, IMMT, IMP4, IMPG1, INPP5D, INPP5J, INPP5K, INVS, IPMK, IPO13, IQCC, IQCF2, IQSEC1, IRX4, ISCA1, ISY1, ISYNA1, ITPRIP, IZUMO3, JAKMIP1, JCHAIN, KANK2, KBTBD4, KCMF1, KCNAB1, KCND2, KCND3, KCNH1, KCNIP4, KCNJ3, KCNQ1, KCTD19, KIF3B, KIRREL3, KIT, KLC1, KLC3, KLF5, KLF6, KLHL1, KPNA6, KRT31, KRT33A, KRT34, KRT7, KRT80, KRT81, KRTAP10-2, KRTAP4-7, KRTCAP2, LACTB2, LCAT, LCORL, LENG8, LEO1, LEPROTL1, LETM1, LFNG, LHPP, LHX1, LHX9, LIM2, LIN7C, LITAF, LLGL1, LLGL2, LMBRD1, LMCD1, LMF1, LMO3, LNPK, LONP2, LOXL2, LPGAT1, LRCH4, LRFN5, LRP12, LRPAP1, LRRC1, LRRC25, LRRC3B, LRRC59, LRRN1, LRRTM3, LSM4, LSM5, LSP1, LTBP1, LTBP2, LY6E, LY6H, LYAR, LYNX1, LYRM4, LZTFL1, LZTS2, MAB21L1, MACROD1, MACROD2, MACROH2A2, MAEA, MAEL, MAF1, MAFG, MAMDC4, MAN2C1, MAP1B, MAP2K1, MAP3K7, MAPK1, MAPK10, MAPK7, MARK4, MASTL, MAT2B, MBNL1, MBP, MBTPS1, MC1R, MC4R, MC5R, MCHR1, MCTP2, MED15, MED27, MED29, MED6, MEIS1, MEMO1, MEOX2, MESD, MEST, METRN, METTL4, MFAP4, MFGE8, MGAT4A, MGAT4B, MGAT4C, MGRN1, MIF, MKLN1, MLYCD, MMD, MMD2, MMP1, MMS19, MMS22L, MMUT, MNAT1, MNS1, MOCOS, MOGAT2, MOSPD2, MOSPD3, MPP7, MPST, MPV17L2, MRGPRF, MROH1, MRPL17, MRPL21, MRPL23, MRPL27, MRPL28, MRPL43, MRPL44, MRPL46, MRPL49, MRPS2, MRPS30, MRPS31, MS4A1, MS4A13, MSLN, MTCH2, MTFP1, MTHFD1L, MTHFSD, MTMR3, MX1, MXD4, MXRA8, MYH1, MYL12B, MYO1C, MYOM2, NAA11, NAA40, NADSYN1, NAP1L4, NCAPG, NDST3, NDST4, NDUFC1, NDUFS3, NECAB2, NEIL3, NELFA, NEUROD1, NFATC1, NFIB, NFIC, NFKB2, NGEF, NINJ1, NINJ2, NIT2, NKIRAS1, NKIRAS2, NLRP9, NME4, NMRAL1, NOCT, NOL4, NOP16, NOP53, NOS3, NPB, NPL, NR3C2, NR4A1, NR4A2, NRG3, NSG1, NSUN3, NTAQ1, NTNG2, NUDT16L1, NUDT22, NUMBL, NUP210, NUP214, NUP54, NXPH1, NXPH2, ODAD4, ODF2, OLFM3, OOEP, OPRK1, OR10H1, OR12D2, OR4X1, OSGIN1, OSTF1, OSTN, OTOP1, OTUB1, OTX2, OXR1, P2RX2, P2RY1, P4HA2, P4HB, PACSIN1, PACSIN2, PAFAH1B1, PAPSS2, PARVB, PCCA, PCDH10, PCDH7, PCDHA13, PCDHGA2, PCOLCE, PCTP, PCYT2, PDCD4, PDE4DIP, PDE5A, PDE6G, PDGFB, PDGFD, PDIA2, PDIA4, PDK2, PDLIM1, PDZD7, PDZK1, PECAM1, PEF1, PEX5, PGAM2, PGAP6, PGPEP1, PGS1, PHF23, PHLDA2, PHPT1, PI3, PI4KA, PIK3CG, PIK3R1, PIK3R2, PITPNA, PITPNB, PKNOX2, PLA2G15, PLA2G4A, PLA2R1, PLBD1, PLCB1, PLCD1, PLCG1, PLPP3, PLPP4, PLPP7, PLRG1, PLXDC2, PLXNC1, PMP22, PMPCA, PMPCB, PNMA1, POLA2, POLDIP3, POLE, POLG2, POLR1G, POLR2E, POLR3K, POMC, POMP, POU1F1, POU2F1, POU3F2, POU5F1, PPARA, PPIE, PPIF, PPIL2, PPP1R12A, PPP1R13L, PPP1R14C, PPP1R14D, PPP1R7, PPP2R1A, PPP6R1, PPP6R3, PREP, PRG3, PRKAA2, PRKACA, PRKAR1A, PRKAR2B, PRKG1, PRKG2, PRKRA, PRMT3, PRMT6, PRMT7, PROM1, PROP1, PROS1, PRPF3, PRPF39, PRPF6, PRPF8, PRPH, PRPH2, PRPSAP2, PRR5L, PSKH1, PSMA3, PSMB10, PSMB7, PSMC1, PSMD9, PSMG1, PSORS1C2, PSPC1, PTBP2, PTCD3, PTGDS, PTGER3, PTGES, PTGR1, PTGR2, PTGR3, PTGS2, PTK2, PTPMT1, PTPRN, PUM1, PWP1, PWWP2B, PYCR1, PYCR2, QKI, QRFPR, QTRT2, R3HDM2, RAB28, RAB3A, RAB40C, RAB5C, RAB7A, RAD51, RADIL, RAN, RANGAP1, RAP1A, RASA1, RBL2, RBPJ, RCC1, RDX, RESP18, RFC3, RGS7, RHAG, RHOF, RHOT2, RHOV, RIMS2, RIOX2, RNASE1, RNASEH2B, RNF126, RNF145, RNF168, RNF180, RNF182, RNF185, RNF20, RNF4, RNF44, RNF8, RNPC3, ROGDI, ROPN1, RPA1, RPA2, RPE65, RPL13, RPL6, RPN1, RPS16, RPS26, RPS3A, RPS4Y1, RPUSD1, RRAGA, RRP1, RRP7A, RSAD1, RSAD2, RSPH14, RSPO2, RTKN2, RXRG, S100A7, S1PR3, SAFB, SAMD12, SAMD14, SARAF, SBDS, SBNO2, SCAP, SCFD2, SCG2, SCN5A, SCN9A, SCP2, SCRN1, SDF2L1, SDF4, SEC14L2, SEC14L4, SEC23IP, SEC62, SECTM1, SELENOM, SELPLG, SEMA3A, SEMA3C, SEMA4G, SERINC1, SERPINA3, SERPINB4, SERPINB5, SERPINB6, SERPINB9, SERPIND1, SERPINF1, SERPINF2, SERPINI2, SESN2, SF3A3, SFN, SFT2D1, SFTPD, SFXN3, SGCA, SH3BP4, SHARPIN, SHMT1, SHOC2, SI, SIRT7, SKA2, SLA, SLC12A2, SLC16A7, SLC17A9, SLC23A2, SLC25A1, SLC25A17, SLC25A26, SLC25A31, SLC25A33, SLC2A11, SLC2A4, SLC2A6, SLC33A1, SLC35A4, SLC35G2, SLC37A2, SLC39A4, SLC39A6, SLC3A1, SLC3A2, SLC43A2, SLC46A3, SLC52A1, SLC5A1, SLC5A10, SLC66A1, SLC67A1, SLC68A1, SLC6A15, SLC6A20, SLC6A6, SLC6A9, SLC7A6, SLC8A1, SLC9A9, SLCO3A1, SLIT2, SMAD4, SMARCA5, SMARCB1, SMTN, SMTNL2, SNAP29, SNCG, SNRPD3, SNW1, SNX29, SNX6, SOAT1, SOCS3, SOCS5, SORBS1, SORBS2, SORCS3, SOX5, SP2, SPAG17, SPAM1, SPATA2L, SPC24, SPDEF, SPECC1L, SPEG, SPG7, SPINT1, SPOCK1, SPON2, SPTAN1, SPTY2D1, SREBF1, SRGAP3, SRSF6, SSBP4, ST8SIA3, ST8SIA6, STAT5B, STEAP2, STIP1, STK16, STK3, STK39, STMN3, STRN3, STUB1, STX18, STX19, SUGP1, SULT1C2, SULT2A1, SUPT5H, SUSD2, SV2B, SYK, SYNJ2BP, SYT1, SYT5, SYVN1, TACC3, TACR3, TAF1C, TAFA5, TAS2R1, TBC1D19, TBC1D9B, TBCC, TBCD, TBX19, TBXT, TCF19, TCF20, TCF25, TCF3, TCN2, TDO2, TECRL, TEKT1, TEKT4, TERT, TFAM, TFAP4, TFF2, TFF3, TG, THAP1, THAP4, THAP7, THBS4, THEM4, THOC7, THUMPD1, TIMM50, TIPIN, TLNRD1, TLR3, TM4SF1, TM4SF4, TM9SF4, TMCO5A, TMEM11, TMEM115, TMEM119, TMEM120B, TMEM128, TMEM129, TMEM141, TMEM14A, TMEM150B, TMEM163, TMEM168, TMEM170A, TMEM201, TMEM218, TMEM225, TMEM43, TMEM45A, TMEM45B, TMEM60, TMEM63A, TMEM65, TMEM86B, TMEM92, TMOD3, TMPRSS15, TMUB1, TMX1, TMX4, TNFAIP8, TNFRSF4, TNFRSF6B, TNIP2, TNK2, TNNI3K, TNRC6B, TNS1, TOM1L2, TOMM20, TOP3A, TOR1A, TOR3A, TPD52L2, TPK1, TPST1, TRAM2, TRAPPC12, TRAPPC6A, TRAPPC9, TRIM37, TRIM49, TRIM9, TRMU, TRNT1, TRPC3, TSHR, TSPAN14, TTC29, TTC38, TTC5, TTF1, TTLL7, TTYH1, TUBA3C, TUBA3E, TUBA4A, TUBB2A, TUBB3, TUBGCP2, TXN, TXNDC8, TYRP1, TYW3, UBAP1, UBE2G1, UBE2J2, UBE2L3, UBE2U, UCHL3, UFD1, UGT2B10, UGT8, ULBP3, UNC50, UPB1, USH2A, USP20, USP33, USP50, VAC14, VAMP2, VASN, VCAN, VGLL4, VMA22, VPS18, VPS33A, VSTM2A, VTI1A, WASF2, WDFY1, WDR1, WDR18, WDR24, WDR81, WIPI1, WIPI2, WNT11, WNT2, WNT7A, WWP1, XPC, XPNPEP1, XPO4, XRCC2, XRCC3, XRCC4, XYLT2, YBX2, YDJC, YEATS2, YME1L1, YPEL1, YWHAE, YWHAQ, ZBTB25, ZBTB49, ZC3H7B, ZC3H8, ZCCHC10, ZDHHC16, ZDHHC6, ZFAND2B, ZFP2, ZFP36, ZFTRAF1, ZFYVE19, ZGPAT, ZMYM2, ZMYM5, ZNF215, ZNF280A, ZNF32, ZNF423, ZNF462, ZNF483, ZNF500, ZNF547, ZNF622, ZNF644, ZNF70, ZNF703, ZNF784, ZNHIT2, ZRANB2, ZW10, ZWINT, ZYX, ZZZ3
Column: 12864_2015_2122_MOESM3_ESM.xlsx-Functional_classification-Unnamed_1

Genes (1365): ABCB6, ABCB8, ABCF3, ABHD2, ABL2, ABO, ABRA, ABTB1, ABTB3, ACAD8, ACAD9, ACADSB, ACADVL, ACAN, ACAP3, ACBD5, ACER3, ACO1, ACSF3, ACSL1, ACSL5, ACSL6, ACTG1, ACTL6B, ACTR2, ACTR3, ACVR1C, ACVR2A, ACYP2, ADAMTS20, ADAP1, ADAT1, ADCK1, ADCY1, ADCY8, ADCYAP1, ADGRL2, ADGRL3, ADH4, ADH6, ADK, AGA, AGO2, AGPAT2, AGT, AGXT, AIF1L, AK8, AKR1C3, AKR1C4, ALCAM, ALDH18A1, ALDH1L1, ALG10, ALG8, ALKBH3, ALPI, ALYREF, AMMECR1L, AMN1, AMPH, AMY2B, AMZ2, ANAPC11, ANGPT1, ANGPTL1, ANKRD26, ANKRD55, ANKZF1, ANTXR2, ANXA11, AOC3, AOX1, AP2M1, APBB3, APOL3, ARF5, ARFGAP1, ARFGAP3, ARFRP1, ARHGAP15, ARHGDIA, ARHGDIG, ARHGEF10L, ARHGEF16, ARL10, ARL3, ARL4A, ARL4C, ARL6, ARSG, ART5, ARVCF, ASAP1, ASGR1, ASIC2, ASPH, ASS1, ASZ1, ATF2, ATF6, ATG2B, ATG7, ATG9A, ATOH1, ATP1A1, ATP1B1, ATP5F1D, ATP5IF1, ATP5MC3, ATP6V1E1, ATP8A1, ATP9B, ATPAF2, AUH, AURKAIP1, B2M, B3GALNT1, B3GAT1, B3GNT2, BABAM2, BAG5, BAK1, BANF1, BCAM, BCHE, BCKDHB, BDKRB1, BDKRB2, BET1, BIRC3, BMPR1A, BOD1L1, BOK, BRAT1, BRD3, BRINP3, BRWD1, BTRC, C1QTNF7, C8A, C8G, CA1, CA6, CACNA2D1, CADM1, CADPS2, CALCRL, CALY, CAMK2D, CAPN1, CAPN7, CAPZB, CARD11, CARD9, CARF, CARS1, CBLC, CC2D1A, CCAR1, CCDC116, CCDC137, CCDC183, CCDC32, CCDC77, CCDC9, CCHCR1, CCNH, CCR1, CCR9, CD164L2, CD34, CD5L, CD7, CDC50A, CDC73, CDH10, CDH12, CDH15, CDH18, CDH2, CDH6, CDH7, CDH9, CDK10, CDK5, CDKN1C, CDSN, CELF1, CENPQ, CENPW, CEP43, CERCAM, CES1, CFAP100, CFTR, CHAC1, CHAD, CHCHD10, CHCHD4, CHD1L, CHD2, CHEK2, CHIC2, CHL1, CHMP1A, CHMP2B, CHMP4C, CHMP7, CHN2, CHODL, CHRAC1, CHRM3, CHRND, CHRNG, CHST12, CHST14, CHST9, CIAO3, CIBAR1, CIPC, CIRBP, CISD1, CIST1, CITED2, CKB, CLDN5, CLDN7, CLIC3, CLN8, CLPTM1L, CLRN1, CLSTN3, CLTB, CNBP, CNKSR3, CNN1, CNN2, CNNM1, CNP, CNTN1, CNTN5, COBL, COCH, COG2, COG5, COL11A1, COL13A1, COL1A1, COL6A2, COMMD10, COMMD4, COMT, COP1, COPG1, COPG2, COQ5, CORO6, CORO7, COX19, COX7C, CPLX3, CPNE8, CPS1, CPSF1, CPTP, CRABP1, CREB1, CREB3, CRISP1, CRISP2, CRISP3, CRX, CRYZ, CSF1, CSK, CSMD3, CSRP2, CTNNA2, CTNNA3, CTSC, CTSD, CTU1, CTXN3, CXCR4, CYB561D2, CYB5R1, CYB5R3, CYC1, CYLD, CYP11B1, CYP4A11, CYP4A22, CYP4B1, CYTIP, DAP, DBH, DBNDD1, DBNL, DCT, DCTD, DDI1, DDIT3, DDT, DDX20, DDX21, DDX31, DECR1, DECR2, DEF8, DERL1, DERL3, DES, DGAT1, DGCR2, DGCR8, DHCR7, DHDDS, DHRS7B, DHX29, DIDO1, DIO2, DIS3L, DLL4, DNAI3, DNAJA1, DNAJA2, DNAJA3, DNAJB2, DNAJC15, DNAJC17, DNAL1, DNPEP, DOHH, DOK1, DPEP1, DPH5, DPP10, DPYSL4, DRC3, DRC4, DRD1, DRG2, DSC1, DTNA, DTWD2, DUSP1, DUSP18, DUSP26, DYNLL1, DYNLT2B, DYSF, ECHDC2, ECHS1, ECSIT, EDF1, EEF1A1, EEF1A2, EEF1AKMT1, EEFSEC, EFEMP1, EFNA2, EGFL7, EGFLAM, EHD2, EID2, EIF1, EIF2AK3, EIF3J, EIF4E2, ELP2, EME1, ENDOD1, ENTHD1, ENTR1, EPN1, EPN3, EPS15L1, ERCC1, ERCC2, ERGIC1, ERICH1, ERLIN2, ESS2, ETV1, ETV3, EXOC1, EXOC6, EXOSC4, EXT1, F11, F7, FABP2, FADD, FAF1, FAF2, FAM151B, FAM181B, FAM204A, FAM234A, FANCM, FARS2, FARSB, FASTK, FAU, FBXL15, FBXL16, FBXL3, FBXO16, FBXO8, FCRL1, FERMT3, FEZ1, FGFR3, FGGY, FGR, FHIT, FIZ1, FKBP2, FKBP3, FLOT1, FLT1, FNBP1, FOXP2, FRMD8, FRZB, FSCN2, FSHR, FSTL3, FTMT, FUBP3, FZR1, GABARAP, GABRA5, GABRA6, GABRG2, GADD45GIP1, GAL, GALNT13, GALNT17, GAST, GATA2, GATAD1, GATB, GBA3, GBE1, GBP4, GBP6, GC, GCHFR, GDA, GDPD1, GEMIN7, GFM2, GGT1, GGT5, GGT6, GHDC, GIMAP1, GIMAP4, GIMAP5, GIMAP7, GJA1, GJA3, GK2, GLE1, GLI1, GLO1, GLUD1, GLYAT, GLYATL3, GML, GNA12, GNB2, GNPDA2, GPAA1, GPC5, GPC6, GPI, GPR107, GRAMD1B, GRAMD1C, GRAMD4, GRAP, GRAP2, GRB10, GRB14, GRIFIN, GRIK1, GRIK2, GRIN3A, GRM7, GSR, GSTA2, GSTM1, GSTM3, GSTO1, GSTT1, GSTT4, GTF2I, GTF3C4, GTSE1, GUCY2C, GULP1, GYPC, GZMB, H1-4, H2AC25, H2BC21, HACD2, HACL2, HAGHL, HAPLN1, HAPLN3, HAVCR2, HCK, HCRTR1, HDAC11, HDHD5, HEPACAM2, HERC4, HGS, HIGD2A, HINT1, HLTF, HMG20B, HMGB4, HMGXB4, HMOX2, HNF4G, HNMT, HOXA10, HOXA9, HPD, HPS1, HPS3, HS3ST5, HSDL1, HSF1, HSPB1, HSPB9, HSPBP1, HTATSF1, HTR1F, HTR2A, HTRA1, ID1, IFI30, IFI6, IFNAR1, IFNAR2, IFNW1, IFT88, IGBP1, IGFBPL1, IGHMBP2, IGLL1, IGSF10, IL10RB, IL1R2, IL27RA, IL34, ILRUN, IMMP1L, IMMP2L, IMMT, IMP4, IMPG1, INPP5D, INPP5J, INPP5K, INVS, IPMK, IPO13, IQCC, IQCF2, IQSEC1, IRX4, ISCA1, ISY1, ISYNA1, ITPRIP, IZUMO3, JAKMIP1, JCHAIN, KANK2, KBTBD4, KCMF1, KCNAB1, KCND2, KCND3, KCNH1, KCNIP4, KCNJ3, KCNQ1, KCTD19, KIF3B, KIRREL3, KIT, KLC1, KLC3, KLF5, KLF6, KLHL1, KPNA6, KRT31, KRT33A, KRT34, KRT7, KRT80, KRT81, KRTAP10-2, KRTAP4-7, KRTCAP2, LACTB2, LCAT, LCORL, LENG8, LEO1, LEPROTL1, LETM1, LFNG, LHPP, LHX1, LHX3, LHX9, LIM2, LIN7C, LITAF, LLGL1, LLGL2, LMBRD1, LMCD1, LMF1, LMO3, LNPK, LONP2, LOXL2, LPGAT1, LRCH4, LRFN5, LRP12, LRPAP1, LRRC1, LRRC25, LRRC3B, LRRC59, LRRN1, LRRTM3, LSM4, LSM5, LSP1, LTBP1, LTBP2, LY6E, LY6H, LYAR, LYNX1, LYRM4, LZTFL1, LZTS2, MAB21L1, MACROD1, MACROD2, MACROH2A2, MAEA, MAEL, MAF1, MAFG, MAMDC4, MAN2C1, MAP1B, MAP2K1, MAP3K7, MAPK1, MAPK10, MAPK7, MARK4, MASTL, MAT2B, MBNL1, MBP, MBTPS1, MC1R, MC4R, MC5R, MCHR1, MCTP2, MED15, MED27, MED29, MED6, MEIS1, MEMO1, MEOX2, MESD, MEST, METRN, METTL4, MFAP4, MFGE8, MGAT4A, MGAT4B, MGAT4C, MGRN1, MIF, MKLN1, MLYCD, MMD, MMD2, MMP1, MMS19, MMS22L, MMUT, MNAT1, MNS1, MOCOS, MOGAT2, MOSPD2, MOSPD3, MPP7, MPST, MPV17L2, MRGPRF, MROH1, MRPL17, MRPL21, MRPL23, MRPL27, MRPL28, MRPL43, MRPL44, MRPL46, MRPL49, MRPS2, MRPS30, MRPS31, MS4A1, MS4A13, MSLN, MTCH2, MTFP1, MTHFD1L, MTHFSD, MTMR3, MX1, MXD4, MXRA8, MYH1, MYL12B, MYO1C, MYOM2, NAA11, NAA40, NADSYN1, NAP1L4, NCAPG, NDST3, NDST4, NDUFC1, NDUFS3, NECAB2, NEIL3, NELFA, NEUROD1, NFATC1, NFIB, NFIC, NFKB2, NGEF, NINJ1, NINJ2, NIT2, NKIRAS1, NKIRAS2, NLRP9, NME4, NMRAL1, NOCT, NOL4, NOP16, NOP53, NOS3, NPB, NPL, NR3C2, NR4A1, NR4A2, NRG3, NSG1, NSUN3, NTAQ1, NTNG2, NUDT16L1, NUDT22, NUMBL, NUP210, NUP214, NUP54, NXPH1, NXPH2, ODAD4, ODF2, OLFM3, OOEP, OPRK1, OR10H1, OR12D2, OR4X1, OSGIN1, OSTF1, OSTN, OTOP1, OTUB1, OTX2, OXR1, P2RX2, P2RY1, P4HA2, P4HB, PACSIN1, PACSIN2, PAFAH1B1, PAPSS2, PARVB, PCCA, PCDH10, PCDH7, PCDHA13, PCDHGA2, PCOLCE, PCTP, PCYT2, PDCD4, PDE4DIP, PDE5A, PDE6G, PDGFB, PDGFD, PDIA2, PDIA4, PDK2, PDLIM1, PDZD7, PDZK1, PECAM1, PEF1, PEX5, PGAM2, PGAP6, PGPEP1, PGS1, PHF23, PHLDA2, PHPT1, PI3, PI4KA, PIK3CG, PIK3R1, PIK3R2, PITPNA, PITPNB, PKNOX2, PLA2G4A, PLA2R1, PLBD1, PLCB1, PLCD1, PLCG1, PLPP3, PLPP4, PLPP7, PLRG1, PLXDC2, PLXNC1, PMP22, PMPCA, PMPCB, PNMA1, POFUT1, POLA2, POLDIP3, POLE, POLG2, POLR1G, POLR2E, POLR3K, POMC, POMP, POU1F1, POU2F1, POU3F2, POU5F1, PPARA, PPIE, PPIF, PPIL2, PPP1R12A, PPP1R13L, PPP1R14C, PPP1R14D, PPP1R7, PPP2R1A, PPP6R1, PPP6R3, PREP, PRG3, PRKAA2, PRKACA, PRKAR1A, PRKAR2B, PRKG1, PRKG2, PRKRA, PRMT3, PRMT6, PRMT7, PROM1, PROP1, PROS1, PRPF3, PRPF39, PRPF8, PRPH, PRPH2, PRPSAP2, PRR5L, PSKH1, PSMA3, PSMB10, PSMB7, PSMC1, PSMD9, PSMG1, PSORS1C2, PSPC1, PTBP2, PTCD3, PTGDS, PTGER3, PTGES, PTGR1, PTGR2, PTGR3, PTGS2, PTK2, PTPMT1, PTPRN, PUM1, PWP1, PWWP2B, PYCR1, PYCR2, QKI, QRFPR, QTRT2, R3HDM2, RAB28, RAB3A, RAB40C, RAB5C, RAB7A, RAD51, RADIL, RAN, RANGAP1, RAP1A, RASA1, RBL2, RBPJ, RCC1, RDX, RESP18, RFC3, RGS7, RHAG, RHOF, RHOT2, RHOV, RIMS2, RIOX2, RNASE1, RNASEH2B, RNF126, RNF145, RNF168, RNF180, RNF182, RNF185, RNF20, RNF4, RNF44, RNF8, RNPC3, ROGDI, ROPN1, RPA1, RPA2, RPE65, RPL13, RPL6, RPN1, RPS16, RPS26, RPS3A, RPS4Y1, RPUSD1, RRAGA, RRP1, RRP7A, RSAD1, RSAD2, RSPH14, RSPO2, RTKN2, RXRG, S100A7, S1PR3, SAFB, SAMD12, SAMD14, SARAF, SBDS, SBNO2, SCAP, SCFD2, SCG2, SCN5A, SCN9A, SCP2, SCRN1, SDF2L1, SDF4, SEC14L2, SEC14L4, SEC23IP, SEC62, SECTM1, SELENOM, SELPLG, SEMA3A, SEMA3C, SEMA4G, SERINC1, SERPINA3, SERPINB4, SERPINB5, SERPINB6, SERPINB9, SERPIND1, SERPINF1, SERPINF2, SERPINI2, SESN2, SF3A3, SFN, SFT2D1, SFTPD, SFXN3, SGCA, SH3BP4, SHARPIN, SHMT1, SHOC2, SI, SIRT7, SKA2, SLA, SLC12A2, SLC16A7, SLC17A9, SLC23A2, SLC25A1, SLC25A17, SLC25A26, SLC25A31, SLC25A33, SLC2A11, SLC2A4, SLC2A6, SLC33A1, SLC35A4, SLC35G2, SLC37A2, SLC39A4, SLC39A6, SLC3A1, SLC3A2, SLC43A2, SLC46A3, SLC52A1, SLC5A1, SLC5A10, SLC66A1, SLC67A1, SLC68A1, SLC6A15, SLC6A20, SLC6A6, SLC6A9, SLC7A6, SLC8A1, SLC9A9, SLCO3A1, SLIT2, SMAD4, SMARCA5, SMARCB1, SMTN, SMTNL2, SNAP29, SNCG, SNRPD3, SNW1, SNX29, SNX6, SOAT1, SOCS3, SOCS5, SORBS1, SORBS2, SORCS3, SOX5, SP2, SPAG17, SPAM1, SPATA2L, SPC24, SPDEF, SPECC1L, SPEG, SPG7, SPINT1, SPOCK1, SPON2, SPTAN1, SPTY2D1, SREBF1, SRGAP3, SRSF6, SSBP4, ST8SIA3, ST8SIA6, STAT5B, STEAP2, STIP1, STK16, STK3, STK39, STMN3, STRN3, STUB1, STX18, STX19, SUGP1, SULT1C2, SULT2A1, SUPT5H, SUSD2, SV2B, SYK, SYNJ2BP, SYT1, SYT5, SYVN1, TACC3, TACR3, TAF1C, TAFA5, TAS2R1, TBC1D19, TBC1D9B, TBCC, TBCD, TBX19, TBXT, TCF19, TCF20, TCF25, TCF3, TCN2, TDO2, TECRL, TEKT1, TEKT4, TERT, TFAM, TFAP4, TFF2, TFF3, TG, THAP1, THAP4, THAP7, THBS4, THEM4, THOC7, THUMPD1, TIMM50, TIPIN, TLNRD1, TLR3, TM4SF1, TM4SF4, TM9SF4, TMCO5A, TMEM11, TMEM115, TMEM119, TMEM120B, TMEM128, TMEM129, TMEM141, TMEM14A, TMEM150B, TMEM163, TMEM168, TMEM170A, TMEM201, TMEM218, TMEM225, TMEM43, TMEM45A, TMEM45B, TMEM60, TMEM63A, TMEM65, TMEM86B, TMEM92, TMOD3, TMPRSS15, TMUB1, TMX1, TMX4, TNFAIP8, TNFRSF4, TNFRSF6B, TNIP2, TNK2, TNNI3K, TNNT3, TNRC6B, TNS1, TOM1L2, TOMM20, TOP3A, TOR1A, TOR3A, TPD52L2, TPK1, TPST1, TRAM2, TRAPPC12, TRAPPC6A, TRAPPC9, TRIM37, TRIM49, TRIM9, TRMU, TRNT1, TRPC3, TSHR, TSPAN14, TTC29, TTC38, TTC5, TTF1, TTLL7, TTYH1, TUBA3C, TUBA3E, TUBA4A, TUBB2A, TUBB3, TUBGCP2, TXN, TXNDC8, TYRP1, TYW3, UBAP1, UBE2G1, UBE2J2, UBE2L3, UBE2U, UCHL3, UFD1, UGT2B10, UGT8, ULBP3, UNC50, UPB1, USH2A, USP20, USP33, USP50, VAC14, VAMP2, VASN, VCAN, VGLL4, VMA22, VPS18, VPS33A, VSTM2A, VTI1A, WASF2, WDFY1, WDR1, WDR18, WDR24, WDR81, WIPI1, WIPI2, WNT11, WNT2, WNT7A, WWP1, XPC, XPNPEP1, XPO4, XRCC2, XRCC3, XRCC4, XYLT2, YBX2, YDJC, YEATS2, YME1L1, YPEL1, YWHAE, YWHAQ, ZBTB25, ZBTB49, ZC3H7B, ZC3H8, ZCCHC10, ZDHHC16, ZDHHC6, ZFAND2B, ZFP2, ZFP36, ZFTRAF1, ZFYVE19, ZGPAT, ZMYM2, ZMYM5, ZNF215, ZNF280A, ZNF32, ZNF423, ZNF462, ZNF483, ZNF500, ZNF547, ZNF622, ZNF644, ZNF70, ZNF703, ZNF784, ZNHIT2, ZRANB2, ZW10, ZWINT, ZYX, ZZZ3
Column: 12864_2015_2122_MOESM3_ESM.xlsx-Functional_classification-Unnamed_2

Genes (133): ABCC5, ABTB3, ADGRL4, AFG1L, AGMO, AGPS, AKT3, ALCAM, APBA2, ARMC2, ART3, ASF1A, ASIC2, ATF2, ATG2A, ATG7, ATP9B, BBS5, BCKDHB, BMAL1, BTRC, CALB2, CCDC54, CD40, CDC42, CDH10, CDH18, CELF4, CEMIP2, CES1, CLEC14A, CLIC5, CLSTN2, CNTLN, COP1, CREBBP, CSNK1G1, CYRIB, DEGS2, DENND1A, DOCK8, EBF2, EXOC6B, FBN2, FERMT1, FNDC3A, FOXP2, FTO, GABRG1, GALNTL6, GALR1, GLRB, GNAQ, GPC5, GPM6A, GPR158, GRIK2, GRM8, H1-8, HTATSF1, IL12B, IMMP2L, INTS7, ITGA9, ITPK1, JCAD, KCTD16, KLF12, KYAT3, LCTL, LPIN3, LSAMP, LYST, MAPT, MGAT5, MPP2, MRTFB, MSR1, NALF1, NARS2, NFIA, NID1, NKAIN2, NOLC1, OTX2, OXCT1, P2RX4, PAK5, PAPOLG, PARN, PATJ, PDE1A, PLA2G4A, PPP1R1C, PTGDR, PTPN12, RBFOX1, SCARB2, SDCBP, SEC31A, SERPINA10, SIRPA, SLC2A13, SLC9A9, SMYD2, SNTB2, SPTA1, SRD5A2, ST6GAL2, STK33, STXBP5L, SYT1, TBC1D4, TCF12, TFAP2B, TIMM22, TLE1, TLL1, TMEM144, TMEM163, TNFSF18, TRIM2, UBE2D3, UBE4B, UBR1, UNC5D, URI1, VAMP3, VDAC3, WWOX, WWTR1, XCL1, ZCCHC7
Column: 12864_2015_2122_MOESM1_ESM.xlsx-Sheet1-GEN

Genes (8): ANGPT1, ATXN7L3B, CDH2, CHIC2, CTNNA3, GABRG2, GBA3, SI
Column: 12864_2015_Article_2122.nxml--Unnamed_6
Caption: Sixteen CNVRs were detected in 8 or more animals in this study (Table **5**)  Copy numbers and gene names of CNVRs present in 5 or more individualsCHCHD10 IGLL1 LOC527441 SLC5A1 VPREB3 ZNF280A ZNF280B ZNF70 DERL3 GSTT1 GSTT3 GSTT4 MIF SLC2A11 SMARCB1 DDT GGT1 GGT5 SUSD2 C17H22orf13 LOC531152 MIR2323 RTDR1 SNRPD3 SPECC1L UPB1SICDH2GABRG2ATXN7L3BGBA3LYAR NSG1 OTOP1 STX18 TMEM128 WDR1 ZBTB49NOT_FOUNDPECAM1 POLG2CHIC2CTNNA3ACAD9 C22H3orf37 CNBP COPG1 EFCC1 GATA2 ISY1 MIR2374 RAB7A RPN1 EFCC1 IQSEC1 ISY1 CHCHD4 HDAC11 NUP210 TMEM43 WNT7A XPCANGPT1BRAT1 CARD11 GNA12 GRIFIN LFNG MIR2390 MIR2890

Paper: PMC4632335
